Paper: PMC12904405
Gene lists read by software from the paper's tables and supplementary files (Rummagene). Names were converted to human gene symbols, whatever the organism studied; row order is not kept.

Column: pone.0342743.s001.xlsx-Peripheral_Blood_data-Sample_ID
Genes (14): BAG6 C12orf57 C2 C3 C4A C6 C6orf47 C7 C9 CLIC1 GPANK1 MSH5 PRB3 WHR1
